Paper: PMC5487774
Gene lists read by software from the paper's tables and supplementary files (Rummagene). Names were converted to human gene symbols, whatever the organism studied; row order is not kept.

Column: jvms-79-1003.nxml--Gene_name
Caption: belonging to the pathway were identified in the bovine APs used in this study. **Table 5**  The RPKM values (mean ± SEM) of 9 genes consisting the “Signaling by Rho Family GTPases”, arranged in alphabetical order of the gene namePre-ovulationACTA2CDH10ELK1GNA14LIMK1LIMK2RHOCSEPT5WIPF1
Genes (9): ACTA2, CDH10, ELK1, GNA14, LIMK1, LIMK2, RHOC, SEPTIN5, WIPF1
